Paper: PMC3326207
Source: Rummagene, which extracts columns of genes from supplementary tables. Genes are given as human symbols even where the study used another organism, and not in the table's order.

Column: nihms347794.nxml--Gene
Genes (6): ERCC6, DDB2, GTF2H1, RPA3, ERCC5, VARS2

Column: nihms347794.nxml--Unnamed_1
Genes (5): VARS2, DDB2, ERCC6, ERCC5, GTF2H1
